Paper: PMC6968802
Source: Rummagene, which extracts columns of genes from supplementary tables. Genes are given as human symbols even where the study used another organism, and not in the table's order.

Column: ndt-16-153.nxml--Gene_ID
Caption: (Figure 2B), and these differentially expressed lncRNAs were also listed in Supplementary material 1. **Table 2**  Top 20 Differentially Expressed lncRNAs in Exosomes Isolated from Serum of Patients with Acute Minor StrokeHDAC2UBLCP1DAPCRABP2AC069257.9.1AC040934.1SPINT1BACE1NDUFS1DOLKARRB1KAT6APPYR1MDFICJMJD1CZBED5RAD9BAAK1TRMT61BDNAAF1
Genes (17): AAK1 ARRB1 BACE1 CRABP2 DAP DNAAF1 DOLK HDAC2 JMJD1C KAT6A MDFIC NDUFS1 RAD9B SPINT1 TRMT61B UBLCP1 ZBED5
